Paper: PMC4683625
Gene lists read by software from the paper's tables and supplementary files (Rummagene). Names were converted to human gene symbols, whatever the organism studied; row order is not kept.

Column: supp_g3.115.020016_FileS2.xlsx-PG-geneSymbol
Caption: Supporting Information
Genes (98): BMPR1A, BYSL, CCNB1, CCND1, CCNE1, CD59, CDK4, CHD1, CHST4, CKMT1B, CLDN6, CNMD, COMMD3, CRABP1, CRIPTO, DIAPH2, DPPA2, DPPA3, DPPA4, EDNRB, EPHA1, EPHA2, EPHA4, EPHB4, FBXO15, FGF13, FGF2, FGF4, FGFR1, FGFR4, FOXD3, FST, FZD7, GABRB3, GAL, GBX2, GDF3, GJA1, GPC4, GRB7, HMGB1, HOXA11, IFITM1, IFITM2, ITGA6, ITGB1, KIT, KLF2, KLF3, KLF4, KLF5, KLF9, LARGE2, LCK, LEF1, LEFTY2, MCM3, MSH2, NANOG, NMRK2, NODAL, NOG, NR5A2, NR6A1, NTS, NUMB, PITX2, PMAIP1, PODXL, POU5F1, PSIP1, PTEN, REST, SALL1, SALL2, SALL4, SCGB3A2, SFRP2, SMAD1, SMAD2, SMAD3, SMAD4, SMAD5, SOX2, STAT3, TCF3, TERF1, TERT, TFCP2L1, TGFB1, THY1, TOP2A, TTF1, UNG, WNT1, WNT5A, ZFX, ZNF43

Column: supp_g3.115.020016_FileS2.xlsx-TEG-geneSymbol
Caption: Supporting Information
Genes (26): ABCG2, ADPRS, CCKBR, CD9, CDH1, CDX2, DKKL1, DNMT3L, EOMES, EPCAM, ESRRB, FGFR2, FZD5, GATA2, GCM1, HAND1, HPDL, KRT1, KRT18, LAMA1, NSDHL, PITPNC1, PRELID1, PRR5, RPS21, TMEM80

Column: supp_g3.115.020016_FileS2.xlsx-DRG-geneSymbol
Caption: Supporting Information
Genes (52): AFP, BMP2, BMP4, CDH2, CLDN6, CTNNB1, EOMES, FABP1, FABP2, FABP4, FGF5, FGF8, FOXA1, FOXA2, FOXF1, FOXJ3, GATA4, GATA6, GBX2, GDF1, GDF3, GSC, GSC2, HAND1, HNF1B, HNF4A, HP, INHBA, INHBB, INHBC, KRT19, MESD, MIXL1, NES, NODAL, NOG, OTX2, PAX2, PAX6, SALL4, SOX1, SOX17, SOX7, TAB1, TBX6, TBXT, TF, TUBB3, TWIST1, TWIST2, WNT3A, WNT8A

Column: supp_g3.115.020016_FileS2.xlsx-EMG-geneSymbol
Caption: Supporting Information
Genes (88): APOBEC1, APOBEC2, APOBEC3A, APOBEC3B, BMI1, CARM1, DNMT1, DNMT3A, DNMT3L, EED, ELP3, EZH1, EZH2, HAT1, HDAC1, HDAC10, HDAC11, HDAC2, HDAC3, HDAC4, HDAC5, HDAC6, HDAC7, HDAC8, HDAC9, JMJD1C, JMJD4, JMJD6, JMJD7, JMJD8, KDM1B, KDM2A, KDM2B, KDM3A, KDM4A, KDM4B, KDM4C, KDM4D, KDM5A, KDM5B, KDM5C, KDM6A, KDM6B, KDM7A, KDM8, KMT2A, KMT2E, KMT5A, KMT5B, KMT5C, PRC1, PRMT1, PRMT2, PRMT3, PRMT5, PRMT6, PRMT7, PRMT8, PRMT9, RBBP4, RBBP5, RBBP6, RBBP7, RBBP8, RBBP9, SETD1A, SETD1B, SETD2, SETD3, SETD4, SETD5, SETD6, SETD7, SETDB1, SETDB2, SIRT1, SIRT2, SIRT3, SIRT4, SIRT5, SIRT6, SIRT7, SUV39H1, SUV39H2, SUZ12, TDG, TET2, TET3

Column: 2527.nxml--Symbol
Caption: different groups. The identified SCNT-low and SCNT-high DEGs are listed in Table 1 and **Table 2**  Up-regulated DEGs in cSCNT and fSCNT blastocysts against IVFFold ChangeCCR7LOC618696CADPSPTPRDARMCX4LOC526966SPECC1LOC100847564SLC38A5FGF16LOC100140788LOC781710DOK5SOHLH2ULBP3LOC782781NELL2FER1L6ADAMTS4PPFIA2LOC787130NR4A1PAHEGR3ISCA2ALDOCLOC525414TUBA3ESAT1SYTL2TEKCOL6A2SLC16A6C8H9orf64FBP1LOC100335242SYCP2H1F0HSPA1AZNF133IMPDH1HAVCR1AKIP1FHOD3AIFM2TUBB3LOC100848375XISTZSWIM6FMNL3CHN1CDH26CDKN2AIPHAUS7DDIT3SERINC5CSTF2JMYGBAGRIPAP1ADCY2RBMX2SLITRK2CHCHD7PM20D1NDUFB11CNNM4BCAP31HECW2ATG3TRAF4PELI2WDR45COQ10BSRGAP2ENPP1SCNM1LOC782021
Genes (65): ADAMTS4, ADCY2, AIFM2, AKIP1, ALDOC, ARMCX4, ATG3, BCAP31, CADPS, CCR7, CDH26, CDKN2AIP, CHCHD7, CHN1, CNNM4, COL6A2, COQ10B, CSTF2, DDIT3, DOK5, EGR3, ENPP1, FBP1, FER1L6, FGF16, FHOD3, FMNL3, GBA1, GRIPAP1, H1-0, HAUS7, HAVCR1, HECW2, HSPA1A, IMPDH1, ISCA2, JMY, NDUFB11, NELL2, NR4A1, PAH, PELI2, PM20D1, PPFIA2, PTPRD, RBMX2, SAT1, SCNM1, SERINC5, SLC16A6, SLC38A5, SLITRK2, SOHLH2, SPECC1, SRGAP2, SYCP2, SYTL2, TEK, TRAF4, TUBA3E, TUBB3, ULBP3, WDR45, ZNF133, ZSWIM6
